Paper: PMC8260231
Gene lists read by software from the paper's tables and supplementary files (Rummagene). Names were converted to human gene symbols, whatever the organism studied; row order is not kept.

Column: elife-64932-supp3.csv--Gene_Symbol
Caption: significant differences between the rate of age-dependent methylation changes in castrated or intact males (**Supplementary file 3**)  Androgen-sensitive differentially methylated probes
Genes (1396): PAX2, ROBO2, ANKRD52, TRPM1, NFYC, LMO4, NUAK1, UNC5D, EPHA5, SALL4, HAS3, CDHR3, SCN8A, DNM3, DLK2, MRRF, TMEM229B, EPHA4, WWOX, KCNMA1, BOC, ASIC4, TXNDC11, SYT11, NXPH4, SP1, EXOC6B, PARVA, ADGRL3, ZNF608, ARID1A, CACNA1D, SPR, FIGNL2, POLA1, DES, FUBP3, SENP3, NABP2, EVX1, YTHDF2, POLL, GNB1, RORB, DENND1A, USP5, GRID1, VANGL2, SLC35F1, QTMAN, CLSTN3, SLC22A17, HOXB9, ADCYAP1, CHD7, WBP1L, BSCL2, SH3GLB2, SCML4, GDNF, TFEC, REV3L, LHX1, CLK2, CASK, CDK16, RIMBP2, PHC2, LGI1, KCNJ10, ANKS1B, FBXL20, PID1, MKI67, CFAP61, MYCL, CD34, CNTLN, NUMBL, PIPOX, ZIC1, ABLIM3, GAL3ST4, RERGL, CEP112, BEND4, ZBTB20, SLC2A1, MYO3B, SYMPK, GPR26, ZFPM2, MIOS, PAX6, TIPARP, CNKSR2, SEC31A, KCNQ1, PAX9, SMG7, BRD10, PTCH1, VPS13B, MID2, HAO1, PKHD1, ORC5, NEURL1, DLG2, RAPGEF4, BCAS3, LMBR1L, ELAVL3, CDH6, HIF1AN, CLPB, FOXP2, SRCAP, MTMR3, ID3, SCRT2, RNF220, NCKAP1, ANKS1A, CREB5, SND1, TRPM3, NR4A2, HEATR5A, CCDC88A, ASS1, ZBTB16, SLC43A2, DNAH1, GLYR1, ARMC1, RAB2A, RNF144B, DAB2IP, TNRC6A, PCDH17, HDAC5, DGKD, HIBADH, PATZ1, TENM1, LRBA, ADAM11, ZCCHC7, VAMP1, ST8SIA4, GABBR2, TOX3, PPARGC1A, FOXD3, RIC8B, RPL11, TNRC6C, EXT2, OSR2, FOXA2, MVB12B, DDX5, GRIA2, PPP1R3F, SLITRK5, NEUROG1, TRPC4AP, PRRC2B, MAP3K12, OSBP2, PDE6D, P4HA1, HIF1A, NRG2, HOXB6, MEGF11, CELF2, ANAPC7, FOXP4, SLAIN1, INSR, TSHZ3, DPYSL5, CD40, KCTD2, NLGN1, RIC3, NTN1, PHF21A, TTC34, ELAVL2, PJA1, CDK14, ASTN2, ZIC2, CTIF, CEP128, RBM3, KCND3, CLASP1, ZBTB39, CALCOCO1, FBXO33, CTTNBP2, SPAG17, ME3, PRKCB, ISM1, MED12, PTEN, PRDM6, ESRRB, ARHGAP15, POU6F2, ID4, CAMKV, CACNA1E, NEDD9, KIAA1549L, RELN, KCNN2, TBC1D19, NCOR1, ARL15, KLHL14, PPP1R3A, ADRB1, SPEN, AKTIP, NHS, SON, MEIS3, NEUROG2, PRKD1, ANTXR2, AGO1, NELL1, NDUFB8, TRIM3, NEDD4L, STOML2, ZEB1, NTRK3, RABGGTA, ONECUT1, PHOX2B, SLIT2, LDB3, PORCN, EBF4, FBXW7, PSAT1, LHPP, RHOF, ARID5B, ACBD6, FAM78B, CENPW, PTPRB, SALL1, HNRNPH3, HS3ST3A1, ADAMTS2, MACROD2, RBM10, HERPUD1, SLC38A3, FBLN1, DOCK10, HOXC4, SPSB4, CNTFR, INPP4A, EFNB2, GLI3, FIGN, HDAC8, TCF7, FOXG1, PTPRQ, HOXA10, GDF5, RORA, TENM4, TSEN54, CEP76, CDK13, ELAVL1, MED13, FOXD2, DICER1, DNMT3B, TENM3, CHD5, ZDHHC17, PTPRU, SMYD2, WDR70, MAP7D1, DMRT1, ADK, FOXN1, SNTA1, INO80D, FOXO6, NKX2-2, FILIP1, STRAP, FGF5, BCL11B, UBE2G1, DPF1, NR2F2, CNTF, PTPRT, LINGO1, ZNF507, IRX4, RTEL1, RUNX2, IRF2BPL, RREB1, TP73, PDE7B, RPGRIP1L, LRP4, TECTA, RAB9B, SATB2, CTNNB1, KCNQ4, PCDH10, HOXC5, RALGAPA1, DLL1, URI1, COMMD7, DMRTA2, C1QTNF3, USP7, RBFOX1, HES1, TPRG1, DRGX, INVS, PEBP4, SAMD4B, EML2, RBM20, AKAP6, NHSL2, CACNA2D3, SYT6, NR6A1, GTF2F2, THADA, FOXL1, TRERF1, RBPMS, NUP160, FEZF2, FBXW8, RGL2, CXXC5, TUT4, EIF4G2, PPFIA2, XPO1, WDR7, GLIS1, VPS13D, SMYD3, IFT43, PLAC1, SHISA6, RBM5, TANC1, PRDM8, SCN1A, NR2E1, GPATCH8, STX6, CPEB4, FZD4, TCF3, CELF1, BRINP3, SMTN, FSCN3, SMARCC2, DCLK1, NR5A2, ATG4C, PTPRM, SPTBN1, SOSTDC1, ACSF3, SALL3, TRIM29, DLX1, WDR33, AATF, TTN, TOX2, CRYBB2, ZNF609, EGR2, HOXC11, NTF3, WARS2, WDPCP, SIM1, ZMYM4, NEUROD2, GALNT17, NDST2, LRPPRC, HUWE1, ZNF326, DOCK1, IKZF1, HOXC6, SGSM2, FAM204A, NRP2, BAZ2A, SLITRK2, ARX, KCNIP4, ZNF710, BARX1, PWWP2A, PPP1R10, HHEX, LMX1B, SLC4A3, NISCH, PIM1, TPBG, BCL10, CNOT6L, ETNK1, PPARG, GGCX, YWHAE, HOXB3, HABP2, CTDSPL2, GBX2, ZNF652, FZD8, RC3H2, RANBP17, SRF, TRPS1, TFAP2B, TBR1, GPATCH2L, VRK1, NIPBL, SETD5, ZNF536, VEZT, RAPH1, GRHL2, MITF, DGKI, PLEKHA1, WASF2, ATP2B1, TSLIG3A, CACNA1G, DSCAM, TLE3, SHOX2, ZNF219, SP5, TMEM210, YPEL3, LBX1, KCNN3, TMEM182, SERTAD2, LAMC1, GIT2, SMARCA2, RSBN1, KCNC2, FN1, CTBP1, USP54, SETD2, CDK6, LGR4, TGM3, GALNT15, BPTF, NRF1, TBCA, LMCD1, SP4, HMBOX1, SP9, TSPAN5, HTT, LRFN5, PRRX1, NEUROD1, ST18, BICDL1, TASP1, ZSWIM8, IRX5, DMRTA1, DDR1, GLIS3, CLASP2, SPTAN1, INTS10, FBXW4, CIT, KIRREL1, WNK1, PRDM12, ANKFN1, GRM7, CASZ1, DMD, EPC1, DLX2, ADAM22, GK2, FOXP1, ELAVL4, MEIS1, PI4KB, RARA, KDM2B, EYA4, TRIM41, CXXC4, OLA1, LHX2, BMPR1B, UBE2Q1, MPPED2, PCDH19, REM1, CBFB, POU3F1, GRIK2, PRCC, STARD10, CUX1, SUPT5H, PKP4, LHX6, GPR3, MAP7, ETV5, FCHSD2, PRDM1, KCNC1, ARHGAP23, RRAGC, LOXL1, DDX17, SPTB, BRINP1, ETAA1, AR, KAZN, CCNI2, ZC3H12B, SP3, MLLT3, ARPP21, DAZAP1, SPRYD3, AK8, NOL4L, MBD5, ERG, TMCO5A, CUX2, HOXD8, PTBP2, ZC3H12C, AXIN2, SLC7A8, LRP6, INSC, SOX21, SMARCA4, PHC3, MTCH2, MAZ, RWDD3, HOXA9, DPP4, CCDC178, GSX1, VEPH1, CTDSPL, SLC6A7, MED13L, OLIG3, NSD1, PCDH9, MYF6, SLC4A4, JARID2, RELCH, EMX2, IZUMO3, INHBA, KANSL2, CELF4, UNC79, CRTAC1, TMEM260, CCDC85A, SLMAP, SLF2, ZMAT4, NRXN2, CDH8, DRP2, EMSY, KLHL29, ANAPC16, SLC35E3, BRD7, FYN, SIX3, PCK2, MXI1, CADM1, ESRRG, TBX4, SALL2, ANKRD44, TMEM59, MMP2, TLN1, BIN3, RAD51B, TAFA1, PSME3, GRM8, ATXN2, KBTBD8, RALGAPB, PKNOX2, SLC6A8, SLC25A39, ARFGEF2, NSD3, TRIM66, NCOA5, DOC2A, NDST4, PDE11A, EFNA1, SLC12A1, BCL6, PTPRG, MMS22L, SLC2A10, KALRN, ATP13A1, UBE3A, NEB, AGBL4, XYLT1, CAMK2N1, CDK19, SLC14A2, NDST1, DLGAP4, BTRC, AQP6, EGLN2, BLCAP, ATL2, PRRC2A, SRD5A3, KIZ, MAT2B, GRIN2B, DACH1, EBF3, FGF10, METAP1D, RBM14, IRX3, ERBB2, PHF19, TEX29, SLC35H1, ANK2, CFAP77, BMP4, PICALM, CDKAL1, CTNNA2, NPNT, TSPAN2, ZFHX4, INSRR, HNRNPC, HOXA3, CORO1A, ATXN7L1, CACNA1I, CSGALNACT2, GDF6, GPR84, EIF3D, PROX1, SCMH1, ERC2, ZNF217, RAB22A, CACNA1A, AGAP1, UBE2E1, PSMB2, HECTD2, KIF5A, CRTC2, NPTN, CDC50B, TBX18, ANKRD11, KLHL20, SLC7A11, FOS, BRMS1L, DNAH11, CTNNA1, AGAP3, ACACA, TNIK, TSSK3, NUMB, MINK1, NEGR1, AP1G1, BDNF, HS3ST4, ANAPC5, POLR2M, GRIA1, CDKN2AIP, CAMK2G, HAPLN1, FBXL17, ADAM28, ADCY8, KDM6A, MSR1, ETV6, HNRNPL, KLF9, GNAO1, KCNIP2, MAP4K4, CIRSR, PRPS1L1, SFMBT2, TSC22D3, TTC29, EFTUD2, PEX2, NPAS1, ZSWIM6, DNAJC19, PEX14, HOXA11, TANC2, NFX1, NAA11, PRMT8, NOVA1, WNT3, PURA, MSI1, GOSR2, KDM6B, CNOT1, LRP5, CASR, AJAP1, DNM1, RALGPS1, LMO3, GALNT13, OPA1, SKAP2, PYGM, PMFBP1, BHLHE22, SUGCT, RNF10, FHIT, KLHL1, BARHL2, HLCS, ICOS, KCNJ3, PBX1, SFPQ, USH2A, TEAD1, COL16A1, AFG1L, FHL1, TMEM164, CTNNBL1, LRRC8D, SLC25A13, DOK7, STAG1, DCHS1, YWHAG, GRIA3, LRRC18, CIC, SP8, PCDH7, RGS9, USP27X, KATNIP, FLOT2, SLC35B3, FOXN3, PLAG1, FGF8, SPATA24, HNRNPH2, MAFF, MSRB3, ADAMTS6, SLIT3, PTCHD4, NLGN2, KCTD16, EIF1B, EDA, SASH1, MTSS1, FOSL2, EN1, CREBBP, POU2F3, PAX5, ZEB2, NFIX, PRUNE2, DEDD, IER5L, TEF, EFNB1, TET3, SIX1, NNAT, KCNC4, MGAT4B, OLFML2A, PPP6R3, GRB14, SS18, COL5A1, SKOR1, PCBD2, NFAT5, ZRANB1, ARHGAP35, OTP, TP63, STMN4, EHBP1, RIMS2, PRDM16, EPHA7, ITGB3, CDH7, MVK, MMP24, ZFPM1, NAV1, HIPK1, PHF20, AIFM2, ADGRB2, CDCA7, EPHB2, SMAD2, NRN1, TNRC6B, NPAS3, FOXB2, CSK, PRMT9, RARB, IQCH, MSI2, AGO3, IKZF2, DDX31, KIAA0825, MKNK1, MAML3, MPPED1, DOCK3, EPHB3, ZNF831, DCX, SOX14, FRMPD3, MYCBP2, RFX1, LDB2, EIF4E3, SCN3A, BCL9, ACTN1, FGFR2, PHIP, LAS1L, GSC, SHTN1, EED, VCL, SMAD9, APBA1, MAGEF1, GPR62, NKX6-1, HOXC10, HOXD3, POU3F3, BACH2, ERI3, SYN1, SORCS1, KCTD13, CHST9, NSF, TRIM9, UBR4, CDKN1C, ANO4, FAM219A, CCDC171, HOXC9, MEIS2, USP21, IKZF3, ZSWIM5, FGF12, PITX2, LEF1, PCBP1, COL4A5, ZIC3, TRPV3, CAMKMT, ARHGEF12, TLX3, KLHL5, SEMA3D, CALR, MSH5, NR2F1, VSTM2A, ZIC4, PDE3B, RFX4, SLITRK1, FLNB, CCDC34, ATP2B3, EPHA8, DYNC1I2, EYA1, FTO, NFE2L1, APH1A, SMG6, B3GALT2, NEUROD6, MED30, ITPR1, SATB1, DENND4C, TCF7L2, POU4F3, ADGRL2, CACNA2D2, EIF4A2, MECOM, SKOR2, FBXL4, PKDCC, CSNK1G1, CCDC93, HNRNPM, MN1, RAP2C, PHF12, MYCN, FGF11, KLF12, CDCA2, BTBD3, PDIK1L, DGAT1, CDC42BPB, DSCAML1, TARDBP, AMPD3, NFIB, MAP2K4, IDH3B, ISL2, JADE2, CTNNA3, SLC15A5, SKAP1, FOXB1, PLEKHO2, PIANP, LHFPL4, EPB41L3, LARP1, PNN, ZBTB44, R3HCC1L, ATF7IP, MAFB, ZNF362, RBM45, BAZ2B, POU4F1, ITSN2, ADD3, TOE1, SYT7, LMX1A, MRPS23, GRIK3, AKT3, PAX3, NR1D1, PDZRN3, CLIP1, MBNL1, UNC5A, NTNG1, OTX2, ACIN1, SOX5, WNT1, VLDLR, CDKL5, SOBP, EMID1, UBAP2L, MKLN1, BCKDK, DLG1, COXFA4L2, SMAD6, SKIDA1, ASTN1, SLC24A2, NTM, GRK6, ELF1, NPAS2, NBEA, MYO1D, TCF7L1, OLIG2, PRKG1, TCF4, NUDT2, EGFLAM, SAMD4A, DMBX1, MKRN1, MRM1, KCNK3, CLINT1, GSX2, SUPT3H, PSMD14, MEF2C, MGMT, FAXC, RANBP9, TRMT112, MAT2A, OSR1, POU3F4, FNDC1, DNAH9, CHERP, RNF44, EOMES, KCNA3, ZDHHC21, THRA, NR5A1, FAM193B, MBNL2, ABI1, CDH22, LMO1, ADHFE1, ANKMY2, PPM1G, ARK2C, MID1, MYOCD, JAKMIP2, ELP4, JAG1, ESRRA, RABAC1, MYF5, PTGFRN, BBX, FZD1, SMURF2, SNAP25, THOC2, KCTD15, FBXW11, PI15, SPRED2, SRXN1, CSNK1A1, NEK7, TOX, IDE, MDGA1, RALY, SHC1, EFNA5, TMEM33, LZTS1, PHF14, ZBTB7B, KIRREL3, PHACTR3, HECW2, MYO18A, DHX9, PHACTR2, NCOA2, DPYD, ARGLU1, TTBK1, ITPRID1, GPR146, ANK3, TLK2, MAPDA, PTPRF, SNX17, VAX1, RAB11A, MAP2K5, EXOC8, NRXN3, CELF6, ABCC9, ATP5MC2, CDH18, SV2B, FOXA1, ARFIP2, POU4F2, CLK3, BNC2, NCAM1, ZC3H3, ZFHX3, PSD2, PCGF5, PTPRA, HOXA2, TEX10, SAT1, PAQR3, RPRD1B, TBX3, SAP130, ZNF384, THBS4, WNT2B, DBX1, SRSF2, SCUBE1, AP3B1, NECTIN1, DDX3X, PAPOLA, TLE4, CAVIN1, ZNF407, GRAMD1B, RUNX1T1, ANKRD28, NAV3, MDFIC, PRDM13, GATA3, SPRY4, EVX2, FAM181A, SORBS1, BORA, NEFM, CACNA1C, NRXN1, HPSE2, PLEKHG3, AMBRA1, NOG, FERD3L, UBTF, ZNF335, PUM2, LRP1B, TNFAIP1, TNF, ZNF503, KAZALD1, CAMK2D, MACROD1, ASXL3, SOX6, RBM26, GBF1, VTI1A, NOL4, EBF2, ARHGAP18, CNTN4, DERL2, ING4, ELF5, SRSF7, LYL1, CSMD3, AZIN1, DYSF, LRP1, ZBTB18, FGFR1, KCNU1, CCDC182, ZRANB2, SUPT6H, SLC12A5, COL7A1, CALU, PCDH1, SLC38A6, HOXC8, EHF, SMAD7, RIMS1, BAHCC1, SOX2, BCOR, TSPAN9, SEMA3A, ZNF385B, OPA3, CLCN1, SPOPL, SMC5, RYBP, PBX3, FAM222B, ZNF521, HES5, MRC2, SPNS1, ARB2A, RBFOX2, KCNA1, KCNB2, OTX1, ABI2, SRPK2, CADPS, EIF3H, TFAP2D, CDK12, RABEP1, TAOK3, NDP, TBC1D5, SF3B2, SPEF1, NPEPPS, HOXB5, ARHGEF7, MSX1, BCL11A, KMT2B, GAS1, FBN1, JMJD1C, HIC1, OPCML, MID1IP1, PLEKHA7, USP35, ENGASE, CADPS2, MSL2, TLL2, AHDC1, SLBP, NFIA, TAOK1, CDX2, CHD9, FOSB, PHYHIPL, ZNF462, CCDC191, GNA12, TFAP2A, RANBP6, TBX15, EIF4G3, HECTD3, RBM39, TSKS, EBF1, EPC2, DYNLL2, DAB1, NXPH1, PTPRD, ECE2, LTBP1, ARHGAP12, MCTP1, ARAP3, JPH1, GRIA4, LTBP2, NR2C2, MYH7B, ENTPD7, EFNA3, FAP, SDCCAG8, KDM5C, MACF1, DHX15, FAF1, DEFB112, GCG, OTOP3, ZNF423, TMEM63B, RFPL4B, HOXD10, MAPKAP1, GRID2, PBRM1, IQSEC2, ERBB4, CACHD1, TSHZ2, CHD8, CDCA7L, IFIH1, PLPPR1, FOXE3, NFATC3, AMMECR1L, ASIC2, DLX6, RAPGEFL1
